Source: Rummagene, which extracts columns of genes from supplementary tables. Genes are given as human symbols even where the study used another organism, and not in the table's order.

Genes (127): PARP11 ZNF257 GOSR1 CACYBP MROH8 RGS2 HAVCR2 SPRR3 ZC3HAV1 CXCL2 RND1 IFNB1 CXCL10 ZNF506 ZMYND10 TMEM128 CDKN2D CALHM6 CCL4 ZNF626 CFP OAS2 TNF COL4A2 TRA2A TAF9B COL2A1 SPRR1A PPM1K ACTG2 CD69 ZNF253 SLAMF9 GZMB FAM219A PPP1R18 PIN4 IL1R2 KRT15 PDK4 SLFN5 ENO3 LGALS7 ALOX5AP MXD1 ACTA1 HSPA5 CGAS SZRD1 LAT2 IFNA4 CASP8 CKMT2 TUBA3D KRT13 IFIT2 ANKFY1 PIGF SNAI1 OASL SAA2 TENT5A ACTA2 CMYA5 C1R PRRT2 RNF183 MAGOH RIOK3 MX1 ZMYND15 C2 PNPLA5 IFNA8 NFKBIZ MT1H GNG2 TAF13 PCGF5 GLIS2 IL6 IDO1 DUSP6 TNNC2 BATF2 CCDC122 NMB RSAD2 BCL3 DLL1 ZNF91 CP TYROBP NUS1 HBEGF BST1 CCL2 ZNF273 KRT4 ASCC3 IFITM1 IFIH1 SDC4 CRCT1 SAA1 HELZ2 LCE3E EVPL IFNA5 CXCL3 NOS3 TAF1D SP100 ZNF493 CH25H ITGB7 MMP3 KRTDAP CSF3 USP15 GPX2 MAF RGS16 OR5H1 PTPN22 CD14 ZBTB26
Column: 12859_2016_1335_MOESM1_ESM.xls-H5N1-H5N1

Genes (164): IL23R NFKBIZ IL17RA ZBTB14 RBPJ SERTAD1 FOXP3 IL6ST ZEB1 CD9 MAF ACVR1B ITGB1 AHR IL9 LIF SKI CCL4 TNFSF9 ABCG2 IL7R IL1R1 STAT3 IL12RB2 TGFB3 NOTCH1 NFKBIE PRF1 TRIM24 IL10RA PRDM1 IL2RA CD80 NFE2L2 LITAF SERPINE2 GATA3 CXCR5 DDR1 TSC22D3 MYD88 TNFSF11 KLRD1 BATF IL4 DPP4 IL4R FAS RIOX2 IL12RB1 RELA CD2 CD70 KAT2B ISG20 POU2AF1 BCL3 TNFRSF12A TGFB1 FASLG BMAL1 STAT4 PLAC8 TRAF3 TGFBR1 PTPRJ RORC ITGA3 IL2RB IL24 HIF1A STAT1 ELK3 NFIL3 SAP30 CLCF1 SPRY1 SMAD3 CD5L XBP1 ACVR2A SGK1 JAK3 CCL1 TNFRSF13B SKAP2 RORA CCR8 BMPR1A IL21R MBNL3 TGIF1 IRF1 CASP6 MAFF TRPS1 SLAMF7 TAL2 ATF4 SOCS3 PRNP LAMP2 IFNGR2 CD28 STAT5B ICOS ARID5A KLF9 IL3 CD247 CCL20 NAMPT TLE5 TNFSF8 IL17F SMARCA4 PML JUN BCL6 CXCL10 CD24 CD274 FOXO1 IRF8 CD83 RUNX1 CCR5 ID3 NFATC2 PROCR CXCR3 LRRFIP1 RXRA TGFBR3 CD86 NCOA1 STAT5A ID2 NOTCH2 IRF4 SPP1 IL17A TNFRSF25 TBX21 CD74 STAT6 IL10 CMTM6 SMOX CCR6 DAXX CCR4 VAX2 CXCR4 NR3C1 IL27RA EGR2 IFNG KLF6 IL21 CSF2 IKZF4 REL IL1RN
Column: 12859_2016_1335_MOESM1_ESM.xls-Th17-Th17

Paper: PMC5259824
